Gene lists read by software from the paper's tables and supplementary files (Rummagene). Names were converted to human gene symbols, whatever the organism studied; row order is not kept.

Genes (40): ADRB3, PAX6, TBX18, SPOCK2, CRYGD, TPGS1, ARHGAP27, ZAP70, TWIST1, EIF2B5, GRM6, RACGAP1, TMEM132E, MSX1, MCF2L, USP6, LSP1, APOBR, SIX1, CAMK2B, RP1L1, SLC12A5, CLMP, TACC2, COL25A1, ESRRG, STAU2, IQSEC1, COL4A2, BCAT1, RASSF1, TMEM239, MYOD1, C1QL3, BAHCC1, LY6G5C, CNGB1, DGKZ, ISLR2, FOXH1
Column: supp_35.11-12.821_Supplemental_Table_S1.xlsx-Supplementary_table_1-Unnamed_4
Caption: Supplemental Material

Paper: PMC8168557
